Paper: PMC11347927
Source: Rummagene, which extracts columns of genes from supplementary tables. Genes are given as human symbols even where the study used another organism, and not in the table's order.

Column: fimmu-15-1415328.nxml-Table_1-Antigen
Genes (7): B3GAT1 CD14 CD27 CD28 CD4 CD8A SELL
